Paper: PMC4398489
Gene lists read by software from the paper's tables and supplementary files (Rummagene). Names were converted to human gene symbols, whatever the organism studied; row order is not kept.

Column: pone.0124574.s002.txt--gene
Caption: of the additive gene/SNP effects for the key- and supportive traits. The AWM (see **S1 Table**)  The final AWM containing genes associated with feed efficiency.Matrix cells contain standardized additive gene effects. The file can be uploaded in PermutMatrix for visualization.(TXT)  Click here for additional data file
Genes (968): FRMD5 NKD2 ACOT2 MGA TACR3 SECISBP2 SH3RF2 CTNND2 ANXA4 IFT52 USP32 C6 MMD CUX1 UNC45B CBL DYSF NFATC2 GNPTAB CNOT2 SNX29 OPTN RHCG MYH15 LRRK1 RHOBTB1 NOL10 CLDN10 SARAF NLN CCPG1 HERPUD2 FBN3 ZP2 LIMD1 PDHX PDE1A SRGAP1 CDCA5 CADM2 NDRG3 PDE1C KCTD1 LCLAT1 RBMS3 KCNH7 CDH4 ZNF354A PDGFD SPATA3 AQP3 FMO1 BIRC6 KRT34 DVL2 KASH5 PAX8 ARHGAP10 ELN CCBE1 CCDC138 MND1 HS6ST3 HTR3B PHF11 ELL2 MAML3 PRR5L CLIP2 DENND2C EXOSC9 CSN1S1 ZNF75A NEK11 ADAMTS12 TERT SUCLG2 PUS7 SLC2A13 ISL2 PSD4 WDFY2 PCSK6 MBNL2 PRCP TMX4 MICU3 AIG1 ADAM12 AP1B1 CERS3 ACOT11 KCNB2 ENTHD1 DIAPH3 ARHGEF4 PKM ADAMTS15 FGD5 RIMS3 MCM5 PRKG1 PLG RICTOR NFX1 SH3D19 FHIT CCDC122 TTLL5 ATF7 LHX8 SF3A1 PYGO1 GPD2 MOV10 NDUFA10 STX12 KIT POU2F3 KBTBD7 TMEM117 GPC5 CCNC RUFY1 SLC7A11 CPPED1 NXPH2 MAPK8IP3 NTRK3 COL11A2 LGSN KCND2 ADAM10 BLK UBE4A THEMIS IQCH MAML2 PXK CRAMP1 RBL2 GFRA1 TNFAIP8 CACNA2D1 MED15 GFM2 DSE FSHR DNAJB11 ESRRB PRKCG ATP2B2 BRD7 SDK1 ELMO1 DOK6 XRCC4 ZIM2 MAP4 ZNF432 DLG2 SLC25A26 GAS2 NCAPG CDK19 TRIT1 TAF1B CREBBP AP1M1 BACH2 PTPRG RAB2A EDEM3 TNFSF8 LPP DPP6 KCNJ10 VGLL4 TMEM163 ELOVL1 PRKN STIMATE WWOX KRT40 GALNT17 GRB2 MACROD2 PAFAH1B2 PFKP TESK2 NCOA2 RECK SYDE2 ZEB2 SORCS1 IL20RB NPC1 ANP32B EPHB1 ANO4 ZNF66 CDC42BPA NXPH1 TMC2 SUMF2 SNAP91 GAP43 ELOVL2 DCLK1 CENPC TCF7L2 USP36 SHISA2 RECQL SMARCA4 PTPRR FAR1 ST6GALNAC5 ITK MYCBP2 LGR5 IFT81 CST9L PACC1 XYLB SHISA9 PLXNA2 GTF2F2 ACER3 NOX4 SSBP2 PPM1F STOX1 TGFBR3 PRKCSH OAS2 SOX5 CEMIP2 SI PCCA TBCD P2RX2 PAX5 SLC35B1 MCPH1 TSEN54 YARS1 TROAP MPRIP CRLF3 DGKH INVS NTF3 MINPP1 SUFU LCA5L PRKCH IL23R COG1 NDUFS4 PTH2R MRTFB UBR1 TAFA1 LIMK2 TTC29 ANK3 PLTP CCNH GAS7 GFRA2 MMP16 SAP30BP SERPINE2 DSG4 P4HA2 ANKRD40 RGS7 NTSR2 MSTN STT3B GRIK2 SUPT20H KCTD9 FLCN ST6GALNAC1 RABGGTB OSTF1 MEF2C SCN8A TOP3B ZC3H6 CPB1 ZC3H15 WNT5B NCAM1 SEPTIN7 DDR2 ITGA3 STX8 SLC9A9 CRLF2 ITGA9 SH3RF3 TNR PHACTR1 SCARF1 SV2B GMPS TSHZ2 MCM10 RINT1 ROCK2 PLCH1 ABLIM1 NEGR1 EXOC6 GTF3C1 NPY TNFRSF1B PCSK5 VSIG2 COPG2 TMUB2 PPM1H MET KRT31 RBBP9 FGFR1 CEP170 GTF2B EPAS1 STON2 RAD51B CPQ PIP5K1C HELB USP28 RAC2 TMEM50B PTPRO DISP1 ARHGEF10L GOLPH3 LIMA1 STMN3 PLA2G4F ADAM11 SORCS3 COL25A1 PDE10A ARL5B KCNQ3 PEX5L PRKCQ CLOCK SORBS1 BLTP3B AATF NFKB1 OXNAD1 RAE1 SLCO3A1 STXBP5L RCL1 UGP2 ADCY2 NR2C2 PDZD2 MAPK10 GABRB1 MEIS2 PCGF1 CNN2 EML4 OSBPL6 FANCC MMAB NDC80 SLC25A12 CACNA1A ECE1 ERO1A CADPS CELF4 GALM QTMAN ITPR1 SPAG17 KAT2B CAMKK2 UNC5C TRPV4 SEC22A MYOM2 QTGAL PPP1R14C RNF38 MELK PLEKHA3 SPATA6 UROS CABP7 COL4A2 KCNB1 TBC1D4 MBOAT1 ANO1 RERG CSMD1 XRCC5 AKAP9 CLN8 POU6F2 MAPRE2 CLEC16A RASA3 PTPRK PTPN13 MFAP2 DNAI7 MYOF UPK1B PEA15 SLC8A1 SLC38A4 CLPTM1L N4BP2L2 ARPP21 ARFRP1 GRIK1 SMG6 SLC6A9 RTF1 ARHGAP15 MYO7A HSPB8 ABCD1 RASSF2 GRM7 DSC2 ASB7 ZNF532 NECAB2 PDE3A FILIP1 GRIK4 ZBTB21 SLC9C2 RGS10 RYR2 CDH2 KPNA3 LRRCC1 EXOC4 JARID2 CDH12 SPTAN1 NDUFAF2 NALCN LRRC2 CHEK2 BCL2L13 JAKMIP2 MTHFD2 NFIA SYK LAP3 ACAP2 TLL1 SYCE1 CD101 UGGT2 DNAAF4 PDE3B PCDHGA1 BAZ1B CSNK1A1 KCNIP4 SNX9 TBX5 SCHIP1 MYO16 PDGFC GABBR2 DPYSL5 LARGE1 SLC9A4 SESTD1 ESR1 ADARB2 EIPR1 RAI1 SYT10 CPNE8 PIGU TRIM43 ETNPPL IRAG1 IL27RA ME1 MGST2 TRAPPC3 NDST1 PCP4 SEC14L4 RASA2 PARL SYNPO AGTPBP1 ADAMTS17 TNC APLF MXRA7 WFDC5 ECHDC2 INTS5 SGSM1 LY6D PDLIM5 PNMA2 COP1 FAM81B STAMBP GPATCH8 CENPF CACNA1E EIF2B3 HSPG2 CNTN5 MRPS27 HLF SYT1 DNAJC22 TRPC4 MSX1 PTPRM PRDM10 COL26A1 LRFN5 KCNG3 KCNH5 PCDH7 PDPN PGM2 BPIFB2 COL1A2 SCPEP1 KLHL8 GCLC TMPRSS4 DIP2C RAD23A ATG13 CDH13 COL4A3 LRRC8D BLM GMDS PRLR ITPRID2 GALNT16 MYO10 SUCLG1 RALYL MAGI3 RAB11FIP3 GLIS1 TMED10 DSP AK7 PLCB1 XRCC6 GPR88 CHCHD3 EGF CD247 KCTD8 XPOT ALG10 AMMECR1L RGS6 BTBD9 SLC22A16 ANXA11 MATN2 RPL27A MAPK15 PIAS4 NLGN1 RPS6KC1 RBPMS SPG7 MMP25 MYO18A NKAIN2 EDEM1 UHRF2 CDH10 CDH9 KIF1A PTPRZ1 CERS6 GLIPR1 IGSF21 SIK2 PCNP MARCHF2 DLGAP1 DACH1 PLCE1 WDR36 HPS5 PALLD ZSWIM3 PHTF2 BTRC FARP1 SLC5A7 PTPRB PPAN-P2RY11 STK38L KIFAP3 NFIB SAMD12 ABR ZNF264 FKBP5 REEP1 FGF2 SACK1D PREP ZDHHC14 NOCT MARCHF3 CARS1 SGK3 LRRC7 SUCLA2 CACNG7 TRHR INPP4B MARK4 PHF21A GPC6 EIF3H AGTRAP CTNNA3 TEK NCOA1 GRIA2 GAS6 BBS9 TMEM108 GALNT14 EPB41L4B PAPPA SLC45A2 ALDH4A1 CDH11 CD8B CCDC91 HTR2A MYL2 FOXN1 RAB6B RTN4IP1 SYPL1 MCUB NEDD4 SLC5A9 ROBO1 GATAD2A IGFBP7 RBFOX1 KLHL14 CDYL AGPS WASF1 CDH6 FYB1 EXT1 GTF2I RAB12 YIPF7 GNG4 GJA9 CNST ACVR1 PKP2 MYLIP CNTNAP2 SHOC2 BLCAP MYH11 CDH15 ANGPT4 DNAH9 DST ACACB GALNT7 NRG3 LRCH1 BAHCC1 CDK6 PLB1 SH3GL3 CHD1L SIX3 EFHB FYN ITPR2 KLHL18 CNTN1 LPGAT1 SYNDIG1 NRXN3 RIPOR2 ANGEL2 JPH2 AVIL COBLL1 INPP1 PDE11A ITGB4 BUD23 KLHL29 DYNC2I2 SPATA21 PMEPA1 PARP6 IL2RB USP25 GUCY1A2 NCF4 HADH CHST1 AGPAT4 RHOT1 UCHL3 SEMA3E JMJD1C LIPC MPZL1 CAST CNTRL PIWIL3 USP48 LCMT1 ANKRD17 ACTN1 BNC2 CTNNA2 PALS1 TXNL1 NALF1 RORB CC2D1B SRD5A3 PRPF40B PDGFRB UVRAG SPTLC2 TOPBP1 BHLHE23 TBC1D1 C9 COL11A1 MTR FLNB CPVL CALN1 NEURL1 CACNG2 ADGRL3 ABCC4 INPP4A SRPK2 TBC1D16 SGTB PTPN9 MTA3 PRG3 PLEKHA5 LMF1 PLA2G4A TNNT1 OSBP2 DNMT3A USP34 ADAMTS9 DGKG BTBD1 HOMER1 PBX1 TM4SF1 FBXL13 LTBP3 NOTCH4 KYNU SLC24A2 EYA2 OXSR1 THBS1 CCAR1 CARS2 DEK COL8A1 RIPK4 RANBP3 SNTB1 POLR3A ANKRD22 CNGA3 SLC24A3 CCT6B TOM1L2 TPST1 ABHD2 PLEK SFXN1 TMED8 WDFY1 MARCHF11 ABL2 CORIN TNS1 BCAS3 EIF2AK3 GNA14 TRAPPC9 DYNC2LI1 AMDHD1 NSFL1C HUNK KCNK10 MTMR7 RFC5 KLHL2 GSG1L CTTNBP2NL GSX2 PRKCB APEH ZNF567 ADAMTSL1 PIBF1 EP400 NELL2 CAND1 ANKS6 SLC35F3 XRN2 ATP2C1 HNRNPLL SERGEF IFT80 MAPKAP1 ELP3 FRS2 ZNF521 SLC25A13 PLEKHG5 METTL14 SMOX MYB CADM1 RGSL1 FOCAD VAT1L DNAH5 RAB18 PEX11A SGMS1 PRICKLE1 ZNF304 FIZ1 PLCB4 FURIN ANAPC16 KCNK2 CDH26 SLC12A2 PLCL2 ADNP CDHR2 ADAMTS18 OLAH KCNAB1 ENPEP ATP2A2 RORA HBS1L SLC41A3 NRXN1 SLC1A4 NPR3 PPP2R5A MSH3 SLC5A11 INTU LRP8 SLC9A2 PARD3 ADAP1 GRIP2 ADGRG1 NUMB HMCN1 ATE1 PIP5K1B RBL1 EPHA7 CDH18 SLIT2 CMTM7 HTR6 ACTN2 ANXA3 CCDC7 TMEM182 CNTNAP5 NIPAL1 SNX18 TPP2 MGST1 DCC CUBN USP3 APBB2 FLT1 PPA2 CPE HNRNPM AKAP6 KANK4 RSU1 DNAJC5 COL24A1 BORCS5 KIRREL3 PARP8 SLC39A11 MGLL KLHL32 SBF2 PROM2 PRUNE2 PSEN1 FBLN7 VTCN1 ALK MSRA AOAH PCDHGA7 RAB33B SLC4A4 CPAMD8 GULP1 SFXN3 BNIP3 RASGEF1C HRH3 ADCY5 DAPK1 PRKD1 C1QTNF7 ADAM7

Column: pone.0124574.s003.txt--SEPT7
Caption: final functional analyses. However, this subset still comprised 955 genes displaying 10,927 direct interactions (**S2 Table**)  Cytoscape input file to create the feed efficiency network.Genes in the file were determined by the combined approaches of AWM and PCIT. The first two columns contain the names of the genes that were tested for an interaction due to the partial correlation of their standardized additive gene effects. The third column contains the partial correlation as determined by PCIT. For visualization, the file can be uploaded in Cytoscape.(TXT)  Click here for additional data file
Genes (860): MPZL1 PLTP REEP1 MMAB RAC2 POU2F3 EXOC4 PLB1 RANBP3 CNN2 ANKRD17 USP48 MAPK10 PCDHGA1 ANKRD40 LPP TSEN54 DIP2C MET ATG13 MGA TMC2 TMEM108 RAB18 ADGRG1 CTNND2 LGSN NOX4 PCCA PIWIL3 HERPUD2 RTF1 DNAJB11 ARHGAP15 SLC5A11 GNG4 MAPKAP1 COL26A1 JMJD1C CPE DEK COL11A2 IL23R ERO1A MAP4 RASGEF1C ZEB2 GAS7 FILIP1 GPATCH8 MBNL2 AKAP9 CSN1S1 CTNNA3 CACNG7 HADH CCT6B DYSF TRAPPC9 NDUFS4 IRAG1 OSBPL6 RPL27A FANCC PRCP KLHL32 SRGAP1 SYCE1 PDGFD ABL2 NECAB2 CST9L CABP7 SPG7 XYLB MAGI3 RHOT1 NRXN1 CPAMD8 RASSF2 ELP3 VAT1L CDH18 FOCAD BACH2 PCSK6 CACNA2D1 EPB41L4B RAB11FIP3 DSC2 CAST MARCHF11 FURIN EDEM1 NCAM1 PRR5L PTPRB CD247 PDPN PTPRM PFKP MAPK15 COL24A1 KIF1A GRIK1 SLC9A4 KCNK10 DNAJC22 ARPP21 PTH2R LPGAT1 TOPBP1 KCNQ3 MARCHF3 SH3D19 GLIPR1 RAI1 MICU3 SH3RF2 UROS ADAP1 STIMATE RASA3 RINT1 GULP1 CADM2 RCL1 CSNK1A1 PRKCH FOXN1 CAND1 CNTRL PCNP KRT31 SORBS1 JAKMIP2 STON2 GRIP2 KCNB1 MFAP2 GAP43 DST SHOC2 TAF1B FYN ITPRID2 SLC25A13 PHF11 GLIS1 EYA2 CARS2 SEC14L4 ROBO1 NPC1 MCM10 PRG3 GSG1L SYNDIG1 MMP25 MMD XRCC4 LGR5 CD101 EXOC6 GMPS TNFAIP8 LCMT1 SCHIP1 ANXA11 RFC5 MSH3 USP36 MAML3 NIPAL1 PLCL2 SLC1A4 CUX1 NTRK3 STOX1 PRKCQ ESRRB BBS9 EP400 PEX5L NDST1 CCNH CNOT2 GRIK4 MAPRE2 EFHB LRRC8D SPTLC2 INPP1 ITGA9 TMEM163 CD8B NDRG3 GTF2F2 TBC1D16 ELL2 RPS6KC1 INVS NDUFA10 ITPR2 DSE XRN2 APLF CPB1 PLEK NRXN3 MINPP1 KCNB2 OPTN YIPF7 ENTHD1 COL4A3 GAS2 AOAH GABRB1 PPM1F ADCY5 LCA5L PLXNA2 NXPH2 LRRC7 CERS6 MGLL NEDD4 COP1 KBTBD7 TRHR PCSK5 AMMECR1L ARFRP1 ITGA3 RHOBTB1 BLTP3B GALNT16 PRKCSH PXK HSPB8 UGGT2 BNIP3 INTS5 FMO1 AVIL ANAPC16 SLC5A7 SNX29 GAS6 STAMBP TACR3 MTMR7 TRIT1 NLN ADAM11 PIP5K1B ITPR1 GRIA2 ITK NOCT TXNL1 AGTPBP1 NELL2 KCNIP4 PCDHGA7 TNFRSF1B CLN8 BIRC6 AP1M1 ASB7 PMEPA1 CRAMP1 SCARF1 OXSR1 RAB6B WFDC5 PAFAH1B2 CENPC CHD1L NR2C2 GFRA1 BPIFB2 KLHL14 SAMD12 ETNPPL QTGAL HLF IQCH SORCS1 FKBP5 SUCLA2 MAPK8IP3 ACER3 KRT34 SORCS3 CHEK2 ABR GPC6 RAB33B KLHL2 GJA9 WWOX FAR1 MAML2 CACNA1E CALN1 UPK1B FLT1 HPS5 IL20RB MYL2 BRD7 TBX5 PIGU FBXL13 RSU1 OXNAD1 CDHR2 IGSF21 LRFN5 VSIG2 COL1A2 CUBN PCGF1 SFXN3 KCNK2 ADNP XRCC6 DYNC2I2 GPC5 PARP6 QTMAN MED15 SLC24A3 CNTN5 NCOA2 USP34 C1QTNF7 COG1 GUCY1A2 CPQ MCM5 MYB MMP16 DOK6 RAB12 PLA2G4F EPAS1 UNC45B PTPRZ1 KCND2 TMEM50B NALCN MSTN ME1 GTF2I EIF3H KPNA3 ABLIM1 EIF2AK3 TTC29 GTF3C1 ZNF354A MEF2C TBC1D4 ADAMTS17 MACROD2 SNX18 PDE3A HUNK OLAH OSBP2 SLC35B1 NRG3 MOV10 EIPR1 GRB2 GRM7 CC2D1B BTRC PRUNE2 STXBP5L FLCN EXT1 PRKCG TBCD ABHD2 MTA3 PCDH7 PHACTR1 TMUB2 PAX5 CEP170 RIPOR2 PLCB4 SESTD1 N4BP2L2 SEC22A IL2RB NKAIN2 COPG2 CDH10 CCDC7 AKAP6 ACTN2 RORA CADPS PRKG1 MELK PLA2G4A ARHGAP10 SPATA21 SGSM1 SUMF2 SPATA6 PGM2 KIFAP3 SLC9A9 PDLIM5 UCHL3 MARCHF2 TAFA1 RYR2 PTPN13 C9 EPHA7 SHISA9 GRIK2 UGP2 ANGEL2 CTTNBP2NL ADAM10 KCNJ10 CRLF2 METTL14 CDH13 MYO7A SERPINE2 ACAP2 SLC4A4 DSP FIZ1 BLCAP WNT5B ADAMTS15 SARAF SEPTIN7 DIAPH3 MYO16 PPP2R5A PDE3B LRRC2 SLC6A9 CACNG2 POLR3A TMED10 PRKN BCL2L13 IFT81 PAPPA ACACB GABBR2 PDGFC MND1 FBN3 CDK6 MYO18A PDE1A AGTRAP GPD2 SNX9 LHX8 KAT2B DGKH KCNH5 CPVL SF3A1 PALLD NFX1 COBLL1 LTBP3 HTR2A PDZD2 COL11A1 NFATC2 ADAMTSL1 EGF ADAM12 SGTB SGMS1 BLK SI PLCH1 DSG4 EDEM3 ISL2 UBR1 HNRNPLL PCP4 PSD4 KCTD1 GOLPH3 BAZ1B CHST1 NUMB PEX11A FRS2 IL27RA NFIB DAPK1 SDK1 FRMD5 LIPC CLPTM1L CLIP2 SRPK2 SNAP91 ATP2C1 DISP1 CNGA3 PDE1C PLCE1 MGST1 NLGN1 SHISA2 CDH4 CNTNAP5 PHF21A CDH9 DCLK1 ATE1 ALG10 HMCN1 ACTN1 AK7 STMN3 CNST SLC12A2 CORIN COL4A2 MATN2 RICTOR CDH15 FSHR ROCK2 DACH1 RGSL1 PLEKHG5 RBMS3 BLM CLEC16A GALNT7 CCAR1 TNS1 TROAP DLG2 LRRCC1 CCDC91 RECK EPHB1 TLL1 SECISBP2 CREBBP IFT80 KLHL8 DNAAF4 MGST2 SV2B LY6D KIRREL3 KLHL29 DNAJC5 INPP4B CDCA5 PALS1 MPRIP PYGO1 MCUB TPST1 PDE11A IGFBP7 ADAM7 DPYSL5 DNAH5 MARK4 ACOT11 IFT52 ADAMTS18 LRCH1 CBL EML4 CDK19 FARP1 WDFY1 HTR6 JARID2 DYNC2LI1 GALNT14 NTF3 SLC35F3 CRLF3 CNTNAP2 GMDS SLC24A2 MYOF ARHGEF4 AMDHD1 CDC42BPA GFM2 NALF1 TMEM117 MYOM2 PRDM10 NCOA1 CHCHD3 AATF MCPH1 CDH2 KASH5 INTU PLEKHA3 LIMA1 GNA14 C6 ANXA3 PKM KCNH7 CNTN1 TRIM43 PDHX HBS1L CDH11 PRPF40B PTPRK COL25A1 HNRNPM HTR3B LRRK1 ANKRD22 NPR3 MYH15 NEK11 RAD23A LCLAT1 PIAS4 CACNA1A ANXA4 ACOT2 PAX8 RTN4IP1 DVL2 ADGRL3 XPOT AQP3 MSX1 CLDN10 ANO1 CCBE1 CENPF ST6GALNAC1 OSTF1 PLEKHA5 LMF1 ADARB2 SEMA3E MRTFB SYK KCTD9 RIMS3 ADCY2 RGS7 CDH26 SPTAN1 ITGB4 DPP6 CLOCK TPP2 APBB2 BUD23 PTPN9 SLC5A9 XRCC5 TMEM182 LIMD1 RBBP9 SLC2A13 SYNPO HSPG2 PHTF2 DGKG CPNE8 ANK3 PARL MBOAT1 KANK4 AGPAT4 RERG PIBF1 NCF4 SUFU INPP4A OAS2 ADAMTS12 SGK3 GFRA2 DDR2 DCC SMOX MXRA7 RBL1 RAB2A SERGEF CSMD1 ENPEP KIT KYNU RASA2 GPR88 ELOVL1 APEH GATAD2A P2RX2 PIP5K1C MYH11 CCPG1 RHCG RBPMS TCF7L2 HS6ST3 RAD51B RUFY1 PLCB1 ANP32B ECE1 PDE10A SNTB1 ELN SLIT2 SYPL1 TMX4 FGD5 TMPRSS4 PDGFRB SLCO3A1 NEGR1 NTSR2 P4HA2 THBS1 MYCBP2 WASF1 ADAMTS9 TM4SF1 SLC9C2 GNPTAB CEMIP2 PBX1 PTPRR RBFOX1 ELOVL2 RBL2 AGPS LARGE1 NSFL1C CDH12 NDUFAF2 KCTD8 KLHL18 PROM2 ATP2B2 TERT NCAPG RECQL BORCS5 ANGPT4 JPH2 AIG1 NFIA SSBP2 BCAS3 BTBD9 LIMK2 PUS7 CCDC138 TOP3B SLC9A2 GSX2 PARP8 PRLR PTPRG PNMA2 ALDH4A1 CCDC122 NOTCH4 NOL10 PACC1 ABCC4 NKD2 NEURL1 PEA15 CAMKK2 HOMER1 MEIS2 HRH3 RGS10 ARL5B SIK2 HELB NXPH1 PRKCB EXOSC9 FGF2 CELF4 ALK MYLIP SUPT20H SBF2 MTR PTPRO SOX5 GALM DNAH9 TNNT1 UHRF2 SACK1D PARD3 ATF7 FHIT DLGAP1 PKP2 ANO4 ELMO1 SCPEP1 DNMT3A MSRA DENND2C CARS1 CDH6 BAHCC1 FAM81B CMTM7 BHLHE23 ECHDC2 COL8A1 CCNC KCNAB1 MRPS27 PPAN-P2RY11 SPAG17 STX12 AP1B1 RABGGTB NFKB1 SRD5A3 SIX3 STT3B CTNNA2 PRKD1 TOM1L2 UBE4A

Column: pone.0124574.s003.txt--ATE1
Genes (843): CLDN10 PRDM10 USP28 MAPK10 ANO1 NUMB FBN3 KCNAB1 PRKG1 SORCS3 MYLIP ENTHD1 GFRA1 ELP3 DYNC2LI1 RORB CPAMD8 SLC24A3 DGKH TCF7L2 PLEKHA3 MARCHF11 SEC14L4 AKAP6 GPD2 CLOCK SI GLIS1 KPNA3 ROBO1 AQP3 INPP4A FARP1 WFDC5 RHOBTB1 SYT10 OSBP2 GRIP2 EXT1 GPATCH8 ANP32B PPP1R14C ZNF532 VTCN1 TMEM108 PARP8 THBS1 ANKRD40 WWOX BAHCC1 SH3GL3 PLXNA2 MBOAT1 CNTN1 CDH26 PDZD2 CAST SNX29 MFAP2 MET SLC9A9 FGD5 CC2D1B KBTBD7 SIK2 FRMD5 MSRA SGMS1 MGA CD101 PTPRO P4HA2 PDHX DNAJC22 RBFOX1 GLIPR1 NKD2 MEIS2 UGP2 CD247 SLC5A9 DVL2 PUS7 ZNF75A ZNF66 MGST2 SERGEF LGR5 RAB11FIP3 LPGAT1 TRAPPC9 PCGF1 PLCE1 TMEM117 CHCHD3 ADNP NDST1 HPS5 KAT2B PRKCG CBL NOTCH4 DNAJC5 DSC2 SHISA9 LMF1 SLC5A7 SYNPO COL25A1 TROAP LCA5L SUCLA2 NALCN FIZ1 LRRC2 SORBS1 PFKP EP400 SBF2 DNAH5 TAF1B KLHL2 SLC25A13 DYSF KYNU SUMF2 CEP170 TLL1 COL11A2 SYT1 ANXA3 RAD51B PLA2G4A DIAPH3 MAML3 PDGFC CDHR2 ZNF567 CTNNA3 RANBP3 ELOVL1 SH3RF3 GRIK2 CAMKK2 SCPEP1 CPQ CDH12 TNC NCF4 PEA15 SLC8A1 TRAPPC3 EPAS1 CDH18 TRIT1 GRM7 NOX4 PIAS4 BPIFB2 TNFAIP8 RAB6B KCNIP4 CSMD1 TPST1 BBS9 NXPH2 CCT6B KCNK10 IGFBP7 COL4A3 SPATA6 CALN1 NTF3 SLC5A11 NRXN1 PSEN1 SYPL1 ELL2 CDH2 KIRREL3 PTPN9 PDE10A CDH4 ISL2 STT3B MTA3 COL8A1 EXOC6 MYB PDLIM5 POLR3A TMEM182 PXK CNTRL MYH15 KCNB1 SUPT20H NOCT LIMA1 EPHB1 SESTD1 OSBPL6 IL23R MGLL MACROD2 XRN2 PCDH7 SCHIP1 MAP4 AIG1 LRRC7 PTPRM FYN BLK PIP5K1C DSG4 LCMT1 SPTAN1 CACNA2D1 CRAMP1 NPC1 GPC6 CDH15 PRLR BRD7 PLCL2 DNMT3A LY6D LRP8 SYK TOP3B SLC35F3 TBCD INPP1 MTMR7 UBR1 ST6GALNAC1 NPR3 NDUFA10 PEX11A MTR STIMATE LTBP3 RBL1 GRIA2 HMCN1 REEP1 GULP1 SNAP91 CDH11 HUNK PRUNE2 CARS2 GAS2 AGTRAP AKAP9 MOV10 TBC1D16 KRT40 LIMK2 MSH3 UNC5C RAB33B KCNB2 BTRC NRG3 RPS6KC1 SLC35B1 PRKCQ PDE11A RGSL1 NDUFS4 SV2B KLHL14 RINT1 SORCS1 CUBN JMJD1C CENPC SLCO3A1 FAR1 MRTFB EDEM3 ZC3H6 AMMECR1L ELMO1 PDE1A JPH2 SHOC2 SYNDIG1 MCM10 PHACTR1 CDH13 RAC2 ANK3 OXSR1 SLC6A9 CLEC16A PARD3 SF3A1 HSPB8 MCPH1 HNRNPLL HNRNPM OSTF1 PCCA SRD5A3 ZNF521 MMP16 EGF SEMA3E AOAH CNTNAP2 FSHR PTH2R GUCY1A2 FGF2 KIF1A SPATA21 KCNQ3 PRKD1 ZSWIM3 OXNAD1 SLC25A26 PYGO1 ATP2B2 SHISA2 PCDHGA1 EYA2 SLC24A2 PARL NFX1 XYLB MMP25 YIPF7 SPAG17 SLC25A12 EIF3H MSTN MYO7A LGSN CHD1L TRIM43 MBNL2 BUD23 C9 NXPH1 C6 KCNH5 RPL27A GRIK1 SH3RF2 DSE SNTB1 USP48 FOXN1 SYDE2 KLHL18 TRPC4 PLG TSEN54 GFM2 PKP2 ITGB4 MYO16 MPZL1 PCNP MCM5 GAS7 CACNA1A JARID2 PCSK5 PLEKHG5 SEC22A LIPC RYR2 DYNC2I2 RTN4IP1 CACNG2 ZNF354A PIP5K1B TMEM163 RGS6 TMEM50B TNFSF8 TBX5 TBC1D4 PRKCH KRT31 PKM GJA9 SSBP2 LRRC8D SLC1A4 PAX5 PTPRZ1 TMUB2 NELL2 ANO4 CPE MAML2 HSPG2 COL4A2 PRKN LCLAT1 UBE4A RALYL ELN LRRK1 SFXN3 STON2 ZNF304 OPTN PRR5L RECK LIMD1 PCSK6 AP1M1 NECAB2 FANCC CREBBP ZP2 BHLHE23 CERS6 GMPS MATN2 CMTM7 THEMIS CPVL BACH2 STK38L UPK1B INPP4B AP1B1 ITK IRAG1 SECISBP2 EXOC4 KCTD1 POU6F2 GATAD2A AGPS STX12 RGS10 PHF11 FLNB NEK11 NALF1 INVS ATG13 SERPINE2 PBX1 DNAH9 SPTLC2 GPR88 ME1 RAB12 PDPN GABBR2 SLC2A13 SRGAP1 MXRA7 SGK3 NPY PLA2G4F FYB1 PAFAH1B2 GALM BLM TXNL1 IGSF21 MYO18A MYCBP2 PTPRB STMN3 CRLF2 CADPS HTR6 RORA PIWIL3 FRS2 HADH TERT DLG2 COL11A1 NDC80 NDUFAF2 RABGGTB NEURL1 ADGRG1 SFXN1 DGKG TMX4 TBC1D1 TPP2 KLHL29 SOX5 SIX3 UGGT2 PLTP PPA2 COG1 VGLL4 IFT81 MELK CCDC7 RECQL SAP30BP INTU PRG3 KCND2 PPAN-P2RY11 STXBP5L XRCC6 SH3D19 PRCP PCDHGA7 SPG7 RUFY1 JAKMIP2 MAPRE2 SLC4A4 HELB ESRRB PTPN13 NFATC2 NDRG3 CEMIP2 DACH1 NRXN3 NLN CUX1 TMED10 COL26A1 EML4 PAPPA GALNT17 CDK6 CLPTM1L MAGI3 DNAJB11 LPP SACK1D CLIP2 WDR36 GNA14 TTC29 PDE1C CNTNAP5 NEGR1 CTNND2 SDK1 LRRCC1 STX8 NCAPG PRPF40B PHF21A PGM2 NEDD4 DCC NTRK3 SGSM1 TNS1 CNGA3 KIT ITGA3 HBS1L PMEPA1 DPP6 TMED8 RFC5 CNOT2 DPYSL5 ROCK2 CD8B ECE1 SGTB RICTOR SPATA3 CPNE8 COL24A1 PIBF1 DCLK1 LRFN5 TGFBR3 UHRF2 UCHL3 PNMA2 VSIG2 MARK4 ATF7 USP36 PLEKHA5 MAPK15 KLHL32 IL2RB ANKRD17 PSD4 MYH11 GSG1L NCOA1 CELF4 TAFA1 KCNJ10 NIPAL1 DEK GAS6 N4BP2L2 NFIB ZIM2 RASGEF1C GTF3C1 RAE1 CAND1 MEF2C PALS1 TRPV4 HS6ST3 CCPG1 TM4SF1 NFKB1 NLGN1 KLHL8 TACR3 FLT1 OAS2 KIFAP3 RASSF2 NCOA2 DIP2C CCBE1 SLC9C2 DISP1 ENPEP SLC9A4 RHCG DSP USP34 ZDHHC14 PIGU HOMER1 GFRA2 CCAR1 LHX8 STOX1 RERG CDH10 CDH9 NTSR2 COL1A2 BLCAP WASF1 QTMAN INTS5 APBB2 CRLF3 GMDS PDE3A FOCAD ABLIM1 PTPRR AGPAT4 CSNK1A1 KCNH7 HERPUD2 MMAB ADGRL3 ZBTB21 QTGAL MICU3 MYOM2 IL20RB MGST1 GNG4 SLC7A11 PRKCSH SUCLG1 GAP43 RIPK4 MARCHF3 RAB18 COP1 CADM2 COPG2 POU2F3 RBBP9 RGS7 PDGFRB CTTNBP2NL SCARF1 ADAMTS18 CHST1 SLIT2 RBMS3 ST6GALNAC5 MMD SLC39A11 MINPP1 USP32 CARS1 APLF ASB7 SNX18 SLC9A2 SLC12A2 MARCHF2 ITGA9 GRB2 RAB2A TMPRSS4 NFIA GALNT7 SMG6 PRICKLE1 CNN2 DNAAF4 ARL5B PLB1 EDEM1 VAT1L XPOT GALNT16 TRHR PPM1F CERS3 FKBP5 PLCB1 SMOX PTPRG PRKCB RTF1 NR2C2 NKAIN2 RAD23A PTPRK PLEK RNF38 USP25 KANK4 CORIN WNT5B IFT52 KCNK2 GOLPH3 MSX1 XRCC5 RIMS3 ZEB2 PPP2R5A UNC45B GTF2I MYL2 YARS1 FLCN PHTF2 PDE3B NOL10 ITPR2 GALNT14 KCNG3 LRCH1 RBL2 CSN1S1 ZNF264 TNNT1 STAMBP RASA2 GABRB1 ZC3H15 PAX8 NSFL1C MYOF HTR2A XRCC4 FAM81B GTF2F2 MAPKAP1 AMDHD1 RHOT1 HRH3 BLTP3B TOPBP1 IL27RA COBLL1 BORCS5 CST9L TTLL5 SUFU SARAF EIF2AK3 TMC2 WDFY1 GSX2 SYCE1 MPRIP GNPTAB OLAH FBXL13 UVRAG CACNG7 USP3 DAPK1 RCL1 FMO1 ITPR1 CPB1 HTR3B SUCLG2 EXOSC9 ZNF432 UROS TNFRSF1B SNX9 SAMD12 PROM2 ITPRID2 CHEK2 PCP4 TESK2 RBPMS TOM1L2 CDH6 ARFRP1 GRIK4 DOK6 EPB41L4B ARHGEF4 SCN8A EFHB WDFY2 BCAS3 PACC1 ECHDC2 MND1 RAI1 PEX5L RSU1 PDGFD EIPR1 METTL14 SRPK2 PARP6 PALLD
